Paper: PMC5874294
Gene lists read by software from the paper's tables and supplementary files (Rummagene). Names were converted to human gene symbols, whatever the organism studied; row order is not kept.

Column: fcell-06-00030.nxml--Regulatory_genes
Genes (5): PPP6R1, PPP4R1, PPP3CA, PPP1CA, PPP2CA
